Paper: PMC12752749 (part 2 of 3)
Gene lists read by software from the paper's tables and supplementary files (Rummagene). Names were converted to human gene symbols, whatever the organism studied; row order is not kept.

Column: mmc3.xlsx-ST2C-Unnamed_8
Genes (958): WIF1 ATAD5 SLCO6A1 PTPRH EMILIN1 OSCAR ACTL7B FRMD7 GIMAP4 TNFSF9 SSTR5 HMGCS2 KLHL35 MIDN LOXL3 CD3D TEX48 DCHS1 IL17A ARPC5L RAB37 CA5A SERTM2 VAV1 PDE1B CA3 PAX1 ALOX15B GCM2 CADM3 ADCY4 SLC35F3 SDC2 NCF1 SH2B2 MYCN GJB6 KCNJ14 SLC36A2 IL9 ZHX3 TBKBP1 TNNT1 ACR S100A8 SLC30A8 CUL7 GAS2 DISP2 GMNN FGB DAO HELLS ANGPTL2 ZNF423 LRRC18 SOX18 SUSD3 SLC22A23 PHC2 DMRTC2 DLGAP5 AJAP1 DPP10 GALNT5 ROBO1 ERMAP TEF TNFSF13B MATN1 DUSP2 TMEM163 RHOH ZC3H12D MASTL GPC6 ROBO3 B4GALT6 CD14 SQLE GASK1B TAFA2 APCDD1L PHOX2B CIMAP1C TMEM144 BMP5 ITGA8 ADAMTS5 CTBS P3H3 IKZF3 ZBTB7B TEAD3 ZNF385B IL12B MMP25 CD48 KCNK7 DENND2D CA4 PLAT AXDND1 TRIM72 ZNF770 GPR4 FKBP7 ITGA10 KCTD4 SYCP1 RPE65 ADD1 FZD9 CBLN2 CSPG5 GPR3 AMZ1 APOH COX4I2 TRIP10 TMEM240 PAQR9 ANGPTL5 DNAJB8 UBTD1 SOX17 PIR COL5A3 NRK DDIT4 PTPRS TFR2 SLC36A3 TMEM132E GPBAR1 LDLR EPHB2 ITLN2 B3GAT2 TNS3 CHRDL2 TMEM45A NTSR1 COL8A2 ABRACL RAX2 FBLN2 TMEM265 SEC16B CCDC122 RTP1 NOS3 RDH5 MREG PADI1 SLC5A8 LPXN CARD11 IL20 HELZ2 MAP1LC3C TMPRSS4 HAUS1 F13A1 XCR1 TAMALIN POU2AF1 ZBTB16 BTK ARID5A LTB4R SLCO4A1 FGFBP1 SLC22A14 ASB12 SDC3 CLEC4F DNAAF4 SFRP2 RETNLB SH2B3 CLDN19 GIMAP2 CPVL FERMT3 ANPEP CIART DAPL1 MYLK3 NDC80 NMRK2 FOXD1 MCTP2 SC5D GSR DAPP1 FBLN7 SSTR3 R3HDML PTRH2 ZWINT PLA2G2D ZSCAN10 SLC25A47 WNT2 MYMK NPFFR1 LYPD1 ACKR2 CABP7 DKK2 VEPH1 ICAM1 ARHGDIB SCUBE1 ARHGAP30 CD300C CSF3R SYT7 SOSTDC1 TRABD2B IL18RAP OLFML2B BMP1 TAF2 PCOLCE LIX1 HOXC6 VWA1 POF1B CREB5 SMOX ACAP3 LRRC32 TSPAN4 COL28A1 IL21R SLC1A1 CEND1 NGF GNA15 PIK3C2G GPR68 CILP2 PIEZO2 FGF17 MATN4 DRAM2 TM4SF20 IFT81 LCP1 NEURL3 PEG10 SCARA3 MPP3 HS6ST2 SRBD1 EDIL3 CERCAM CHADL OLFML3 NRROS TRPV3 PTPN22 COL14A1 CEMIP NANOG HS3ST3A1 MZB1 SETBP1 SNX32 PLEK COL9A3 CHD5 CASP7 DCST1 TET1 SLC25A48 MYD88 ACSS1 PRR11 ARX CRABP1 FITM1 PYCR1 DHH FSBP ICAM4 FKBP9 NFAM1 TPX2 SCARF1 CXCL8 NWD1 CYP24A1 RHBDF1 TGM5 GPX7 CEP55 DCSTAMP CKLF IL19 BORA PLD6 MARCHF3 KCNN1 MEOX2 PROKR2 RBPJL AMBRA1 MLANA SERPINH1 PLXDC1 SELL CDCA8 PTGS2 CCL4 DPH6 BMAL1 XXYLT1 NKX6-2 NFIL3 AKAP4 ADAMTS19 LGR5 ANGPTL4 PANX1 GADD45G ERCC6L FIBIN MEGF11 CLEC11A RACGAP1 CHI3L2 CDCA7 NRXN3 CPXM2 GABRA4 CLEC3A FDFT1 RNFT2 MYO3B ARHGDIG B4GALNT3 LRRTM1 GDF7 WSCD2 COPZ2 CCDC152 A1CF MAP3K11 ARR3 RHBDD3 NEFL ERLEC1 CPNE6 ZNF555 IKBKE PALM3 TSTD1 FAM171A2 NME3 CHRNE GZMA FAM13C IL1R2 BCAN CSPG4 CASKIN1 BCAR1 CLCA4 MYT1L GFAP AMER3 GPER1 ADA2 NCMAP CHRD C4BPB RNASE1 NTN3 CYP1A2 GPR158 CERS3 CEL GLIPR1 RASGRP3 TRIM71 KLK5 CMTM5 RAB20 TMEM151B SCT CYTH4 HSF5 BCL3 ANGPTL1 KIRREL2 NOX5 ATP4B KIAA1755 THRSP LRRTM3 ADRA2C EBF2 KIF5C IL1A TNFSF14 PER1 THBS3 TMEM244 SCARF2 RWDD2A CLRN1 CLDN9 ART3 SLN FKBP10 KRT82 POU3F3 GPIHBP1 CCR1 RELB PPP1R3C OBSL1 PTGIR HJURP NINL VIPR1 VIT TMEM217 AIF1L ALOX12B PRLHR SYNGR4 ART4 COL6A6 RASGEF1A PLEKHN1 ORC1 RAB42 KIF21B FAM170B CPZ PLCXD3 COMP SNX20 SLC25A5 ZNF385C THSD1 ELAVL2 AVIL CORO1A HOXD1 TFEC MATN3 TLDC2 A4GALT RFLNB ZBED4 TRAIP CHMP1A SLC25A45 CCL22 GDF5 SLC22A17 LRR1 DMRT3 IYD FAM89A SPINT1 EMID1 GABRG1 ATP2B2 FCRL6 DRP2 HBQ1 FLT4 SYK PDILT EMC9 SH3RF3 ZFHX4 CAPN6 HES7 NKAIN3 MPPED2 TMEM54 SLC6A9 ZNF521 FRZB REPIN1 COL25A1 TGM1 MMP12 NKX3-2 CD4 CCL8 NT5E BEGAIN AMOTL1 OPALIN IFI30 ORC3 LRP3 RFC3 CACNA1F MAP2K6 SUSD5 COL11A2 MROH2B NCKAP1L RAD18 CRABP2 CCR10 OMG IQCB1 SLC1A6 MPPED1 PKHD1 MYL5 CLU ZBED8L LENG9 CNP KLK8 DLK1 FAM180A ST6GALNAC5 SOX5 STOX1 TNFRSF9 TNFSF11 CENPL FAM110C CNGA4 SELENOM CXCL9 GPHB5 PRSS27 MDM2 EMILIN3 PLIN5 GRM1 PLPP7 KCNMB3 CENPF CRY2 GRIN2D KLF15 SBNO2 TIMM17A CAVIN2 TRPC5 SCD5 KCNS3 BMPER PRRX2 RASSF2 HOXA7 CNTN3 NAA11 NXPH4 PRR16 DUOXA2 DNM1 VRK1 RTL1 UCMA RUNX1T1 IRF5 CDKL5 NKX2-2 CHPF BHLHE41 USP51 SMARCD2 ADRA1B SASH3 LRP1B RGS18 HMGCS1 GDF10 TNFRSF4 MSANTD1 IL13RA2 PNLDC1 CDON NOVA2 CHRNA4 ZNF660 RSPO3 BIRC5 ATP6V0D2 TSPAN19 TSEN15 SMIM18 KERA SLC35G1 IGSF10 TMEM88 WFIKKN2 OBSCN ALKBH2 COL16A1 PRSS35 TREM1 TIGD5 TRIM63 GNRH1 FMOD CSMD1 CCR2 LRRC17 BMP7 TEX35 LRRC4 DAB1 SMOC1 CPSF6 DDX39A LRRN2 GREM1 ENPP1 ZNF438 MICALL2 COL2A1 ITGA11 ICAM5 KRT20 PXDN IRX2 LNP1 MYL3 CCL3L1 TMEM171 SUCNR1 RELT CCL1 PRDM1 HOXD13 CCDC89 SLC18A3 TRRAP SHISA2 LMCD1 PSMB9 IQCM CD69 SLC25A34 PLA2G3 PTPN6 CKM ACOD1 GALNT15 ASRGL1 RUFY4 IL4 PCP4 RASD1 ZNF469 SACK1F CD38 MT1A HES2 MN1 ATP8B3 TNIP1 MSC MYBPH GNAL IER5L NPR1 FABP3 LHX6 WFDC11 CSRNP3 ETV5 MYO1G VSIG2 PLXNC1 DACT2 CNR2 ARG1 KPNA2 NR1D1 SEMA4A SMPDL3B NKAPL IL22 TPO PIH1D2 NPAS2 ADAM12 TREX2 UNC5C CPM FAM163B GIMAP8 NTRK1 PTAFR MELTF KSR2 OLR1 SNX10 CKAP2 SLC7A10 ADRA2A LMX1A ADGRF1 SPDL1 SLC9C1 OXSM MAB21L3 SCRG1 GRPR PLA2G4E SESN2 FGFRL1 SH2D7 CD70 NGEF RUSC2 LPAR4 PKN3 CRYBA4 MC4R FAM135B ADAMTS4 FGF6 UBE2S PADI4 ADAMTS16 SHH KLF16 GUCA1B CENPA IDNK DPEP2NB EPHB4 NFKBIE EPYC PLSCR5 NOTUM EVC ZNF316 MAT1A MACROD2 P2RX2 CD68 DBP N4BP3 IL22RA2 CACNA1I ADGRB3 JAKMIP2 FGFR4 CLDN22 PCSK7 CD300LB TLR7 SHCBP1 SVEP1 CDC6 SLC45A1 E2F2 CCN4 SLC2A6 COL12A1 SHANK3 SLC38A3 WWP2 COL9A1 PLCZ1 TMT1B P3H4 CTSS ASTL LMO2 HABP2 XYLT1 ZNF618 MINAR1 STX11 FZD1 CAPN10 PGD SLC26A9 ARID3A AP3B2 TENT5B MYBPHL SERPINE3 FOXO1 KREMEN2 SLAMF6 FAM133A RNPEPL1 EBI3 LMX1B SLC45A3 CADM4 FOXA3 PRRT4 B3GAT1 ECRG4 MTA2 TMC3 CTHRC1 GDPD3 SLC16A12 PER2 CLEC7A NR5A1 EFEMP2 NKG7 GAL3ST1 ZMAT1 CSF2 MACROH2A2 CDO1 GPR15LG SSH3 SDR16C5 C1QTNF8 TEAD4 RARG CPA4 MMP16 JAK3 HS3ST3B1 CKAP2L ZNF598 LRRTM4 SKA1 SRPX2 CHAD TRIM9 LRP4 DISP3 CXCL6 ADTRP FAM124B TREML2 SIM2 PITX3 SEMA3B CKS2 IRF8 PTPRO TMEM130 SNRPG CD180 TREM2 HES3 SV2B AUNIP BFSP1 SLC11A1 POGLUT2 ZACN EXTL1 NPBWR2 KY FAM111A KLHL1 HS3ST2 CDA BAZ1A CD109 HMX3 BTBD16 CLSPN TBC1D10B ABHD16B CDH7 DLX3 AQP11 PTPRCAP GRIA3 SERPINA5 RUSC1 GPR173 KCNQ2 STC2 CDH6 LRRC15 GDA TCFL5 PTPN7 STARD4 CD53 CYP8B1 ANGPT1 NLRP12 ESPL1 NUF2 MTHFD1L HDX CHP2 SMOC2 SLC38A9 TMCO2 CCIN KCNK13 GPR19 SLC35C1 FGF16 NOXO1 RAB4A CD101 CHIT1 PHF1 TRMT112 TNXB LRRC25 CNMD SPIN4 RFX8 EFCAB11 KLF9 GINS1 PPP1R3A TMEM158 NTRK2 CCKAR NFKB2 PTCHD4 ZNF276 IKZF1 HAMP CCNB3 IFNAR2 ERFE DSG1 MMP8 CCNB1 CTSL CPXM1 IL27 CXCL11 FOXI3 FKBP14 AGMAT STK32B LY96 CD244 HAPLN3 MAP3K6 ARHGEF19 ADGRB1 GPR171 CDX1 PXYLP1 AOAH TIFA RHBDL3 STUM

Column: mmc3.xlsx-ST2C-Unnamed_12
Genes (1170): IL21R TNNT3 TSPAN4 RPL22 PGLYRP2 LEP SLC30A10 CD14 COL11A1 TMEM244 FZD1 FCRL1 KL TNNT1 VIPR1 KRT33A ADCY4 RTL1 AJAP1 ZNF598 NLRP12 CDON PTGS2 CTSS RSPO3 TOP2A IL9 KCNJ14 R3HDML SLC45A1 SHCBP1 WSCD2 SMIM44 FKBP7 RUFY4 ALOX15B ITGA8 AKAP4 ECRG4 SPDL1 SERPINA5 SCN2A MYF6 OLR1 MYBPHL SLC25A45 BMPER OR51G2 CBY3 ZNF423 RUSC2 KIAA1755 TPRN GRIN2D PGCKA1 SIM2 PROKR2 TAMALIN KREMEN2 MYO1G CD1E GNG3 IKZF3 MUC4 CD53 CSMD1 SLC18A3 FTCD SHANK3 ORC3 ARHGAP30 ATP8A2 CA4 SERPINA6 MDM2 GUCA1B ADTRP F13A1 ARPC5L NTRK1 CNMD P3H4 TNFSF13B AMZ1 STX11 H1-0 BPIFA2 CCDC152 CD101 CPVL SEMA4A ICAM1 TGM1 HMX3 TIMM17A MC4R LRP1B STOX1 MPPED1 CSRNP3 ZACN SMIM31 ART3 PNOC WFDC11 DKK2 CFAP210 GPR171 BFSP1 ELAVL2 CXCL6 POU3F3 AP3B2 THSD1 BIRC5 ROBO1 DDX39A TEAD4 SEMA3B TFEC ACAP3 RACGAP1 FAM111A MELTF SCD5 MYMK NOTUM GC SLC35G1 MMP12 RELB PANX1 DPP10 HOATZ SYT7 TEX13B CARD11 TRIM63 ASTL ARID5A CERS3 C4BPB SMARCD2 GDA WNK4 MASTL BHLHE41 BTK ADA2 HELLS LYPD1 CRABP1 BMP1 OPALIN TEAD3 SREBF1 C2orf78 LRP4 FOXD1 TNFRSF9 MIDN IGSF10 NWD1 ICAM4 ZNF721 ITPKB CILP2 STK32B AMOTL1 LILRA6 PER1 SLC11A2 RGS18 FOXI3 SLA SLC1A1 VSIG2 TMT1B PCP4 RWDD2A KCNK13 TREM1 ZNG1F FAM170B TMEM171 USP51 KY SPIN1 CMTM5 AQP11 GFAP NEFL SLC26A9 DAPL1 DLGAP5 SMOX GNA15 E2F2 ERLEC1 SLC2A6 CHRM4 TSPAN19 KLF9 CYP8B1 SYNGR4 GALNT5 RBPJL GSR SYNE1 NANOGP8 FBLN2 PVR MCTP2 HAMP IL18RAP CHRD KIRREL2 TBC1D10B ITGA10 PLD6 MSANTD1 IL4R OR2A1 XCR1 ADAMTS4 GPR15LG PADI1 FITM1 CHMP1A RHBDF1 LPAR4 CHIT1 ZBTB16 CRY2 ACP5 PTPN6 GIMAP4 OLFML2B PER3 RHBDL3 SRBD1 TGFB1 B4GALNT3 TBKBP1 GIMAP2 CKS2 GDF10 CDCA8 CLEC20A CXCL11 IRF5 PXDN GLIPR1 LRRC25 COL14A1 IRX2 CA3 NGEF LRRTM3 TMEM54 MMP25 GPBAR1 SCARF1 IKZF1 CLU FAM180A COPZ2 FOXA3 ART4 TNFRSF18 FERMT3 CDK1 RUSC1 TNS3 DRP2 NINL MACROD2 SELL CSPG4 ZNF469 TM4SF20 ANGPTL2 CENPA CPA4 FGF17 NR1D2 FCRL6 MINAR1 IYD NTMT2 COL9A1 VAV1 PDILT SOSTDC1 PER2 SCGB1D4 POF1B DAPP1 PRR11 HJURP CDO1 CDX1 BMP5 SERTM2 MATN4 NKAPL CCIN FRZB TIGD5 SYK MPPED2 TNF C3orf18 EMC9 FGF16 GABRG1 RELT NPBWR2 HOXA7 CXCL9 KERA SH2B3 OR52D1 PTPRH CORO1A CASKIN1 CHRNA4 RHBDD3 HOXC6 PLA2G7 GPR4 P2RX2 STARD4 RUNX1T1 TNFAIP2 DNAAF4 CDKL5 THRSP SEC16B AOAH SPINT1 NKAIN3 ACOD1 CENPL KLF15 TMEM217 NT5E SH2D7 SNORC CAPN10 LRP3 BASP1 DUOXA2 TNFRSF4 CD180 EBI3 MEOX2 GSTT4 CCR2 ROBO3 TNFSF14 ZHX3 SELENOM SCRG1 SYNM A4GALT STOM UBTD1 ACR TRPV3 CYP4F2 TMEM130 STS ADAMTS5 OR1K1 TIFA CD48 ETV5 S100A8 CLDN9 TMEM158 CDC6 ODAPH NFKBIE HS6ST2 C14orf132 DCST1 NKD2 LRR1 HELZ2 ADRA1B LY96 PKN3 ARX BMP7 FBLN7 CTHRC1 EPHB4 BCL3 GPER1 MYL3 TRAIP ZNF276 FCN1 KLK5 GPR173 ITLN2 IL19 NMRK2 CYP24A1 CPXM2 NCF1 HAUS1 ARHGDIB PLA2G3 IQCB1 REPIN1 CENPF CD109 A1CF GRM1 COL2A1 PNLDC1 KRT20 CYTH4 NAA11 KCNJ11 NPR1 IL20 AVIL CASP7 REG1B GPX7 ZNF775 RNASE1 XYLT1 SMIM18 CA5A LCNL1 SFRP2 HS3ST3A1 GAS2 PLA2G4E ARHGAP11A-SCG5 H2AX NCMAP BRINP1 SDC2 LRRTM1 GRPR BCAR1 ARHGEF9 OSCAR PPP1R3C C16orf90 TGM5 CRYBA4 NGF KRT82 OLFML3 TENT5B FKBP14 SLC11A1 JAKMIP2 PLEK FAM110C GDPD3 MYBPH TMEM163 KPNA2 NR5A1 GZMA AIF1L SETBP1 EFCAB11 XXYLT1 MSC SLC22A17 CT47C1 DLK1 TMPRSS11E PLIN5 HS3ST2 IL15RA ARG1 POFUT2 SPN IL1A PPP1R14D DAB1 UBE2S AADAC COL5A3 CLRN1 FKBP10 GPR68 FIBIN C3orf52 TREML2 H4C16 PGD RAB42 ZNF521 PTCHD4 MMP23B SLCO4A1 IRF8 SLC35F3 FOXO1 ZC3H12D NOS3 ANPEP FLT4 SHH COL16A1 CFAP141 COL8A2 TRABD2B TMEM265 TMC3 ORC1 SLAMF6 EGLN2 GGTLC3 ZBED8 VRK1 CHD5 CLCA4 TMEM240 RNPEPL1 CSF3R LPXN SACK1F PHF1 HIVEP3 CPNE6 SNX10 VWA1 PTPN22 IL1R2 FAM13C SLC35C1 OR5K3 PPP1R13B CXCL8 NXPH4 CCL20 VIT MPP3 CYP4X1 NTRK2 CCDC88B IL1B CLEC3A CRABP2 EMID1 SUCNR1 IL27 HES3 PALM3 ARID3A EFEMP2 FAM89A ANGPTL5 HS3ST3B1 CHADL ZNF385B SASH3 OMG LRRC17 HMGCS1 NEURL3 PRSS27 GPR19 EMILIN3 OR2Y1 LTB4R LDLR DNAH14 MAP3K11 ORM1 B4GALT6 ENPP1 MYO16 MN1 MYT1L SMOC1 B3GAT1 NKX2-2 CCL8 SSTR3 KLHL1 RETNLB KCNT1 HMGCR DNM1 ADRA2A CNGA4 FABP3 SOX17 CHPF ZNF770 MT1HL1 CLEC7A STUM LMX1B MATN3 KLF16 FDFT1 BEGAIN PRRT4 PIH1D2 CLEC4A NOVA2 GIMAP8 GLRX CDH7 FGF6 NR1H3 ADRA2C MREG CD244 SDC3 WIF1 STPG3 PDE1B TAFA2 DENND2D ITGB7 SEMA7A SLC22A14 CDCA7 OR52W1 SHISA2 CLEC4F EXTL1 AXDND1 RFLNB HTR1E PLAT SPATA31D1 PKHD1 PTPRCAP DCHS1 ZNF554 ARR3 KIF5C FABP1 CEP55 CNR2 ERMAP PLET1 CRTAC1 MACROH2A2 CCL3 ERCC6L CORT COXFA4L3 NUF2 MAGED4B SCG2 HMGCS2 RFC3 DLX3 NTSR1 CLEC11A DMRT3 FAM171A2 GSTM4 TRIM72 RP1L1 SAMSN1 SKA1 H2AZ1 SCARA3 TNFSF11 COL6A6 IDNK ADGRE2 VXN SPI1 ADAMTS19 C1QTNF8 TLDC2 KCTD4 COL6A5 TNFSF9 ZNF660 MKI67 CD72 FAM133A ZBED8L NFIL3 PHC2 GIMAP1 NFKB2 FSBP SCARF2 TMEM88 GNAL CD300LB HBQ1 LRRTM4 FRMD7 TAF2 CD68 JAK3 BAZ1A DUSP2 NPFFR1 KCNN1 PSMB9 SNU13 FKBP9 SPATC1L ZMAT1 PTPRS APOH ADGRB3 LCP1 PLCZ1 KIF21B SNX32 THBS3 TRPC5 ZNF519 NKX3-2 CDH6 PLA2G2D CLDN19 CCN3 CPAMD8 ATP8B3 HOXD13 CCNB3 PLPP7 SCUBE1 ARHGEF10 TET1 HABP2 RBP1 GALNT15 TEX35 SLC5A8 PLOD2 ADGRB1 CEMIP SDK2 AANAT ARHGEF19 SH2B2 DDIT4 SOX5 CCN4 LIX1 CSF2 COL11A2 ACTL7B C10orf90 MS4A8 EPHB2 ADAMTS16 CD300C NFAM1 SUSD3 GDF5 FMOD COX4I2 ATP6V0D2 DAO L1TD1 DPEP2NB GMNN GPC6 PTRH2 MTA2 TLR8 ZC3H11D UCMA INSIG1 RPL23 SCNN1D NPPC TNXB NRROS MRPS6 CCL15 DBP CD300LF PLCXD3 SLC25A34 SLC22A23 ZNF385C ZNF544 BCAN MYL5 ZWINT ADAM12 RAB4A FSIP2 PAX1 DRAM2 GRIA3 CPM RDH5 CCL22 AGMAT CDA ZBTB7B GSC RAB37 PPBP TMEM144 LOXL3 LMO2 CD4 SEPTIN12 SV2B SLC30A8 KSR2 GRAMD2A SMPDL3B GDF7 GASK1B PTPN7 CCDC89 SERPINE3 SLC6A9 CKLF CHAD RAD18 PRSS35 ST6GALNAC5 GABRA4 GJD4 CABP7 RNF122 CUL7 ZNF618 TPX2 HTR3D TPO SUSD5 LAMA2 IL13RA2 ESPL1 PTGIR CPSF6 GREM1 CAVIN2 ZFHX4 ZNF316 CKAP2 ASB12 UNC5C C1orf35 MYCN LRRC15 LRRC18 PLEKHN1 LCN12 TMEM119 SPINK2 OXSM SLC16A12 COL25A1 SC5D BORA CCKAR CACNA1I MYD88 AMBRA1 PRIMA1 MACIR WNT2 TRIM71 TMCO2 CKAP2L GPR3 HAPLN3 PLSCR5 DISP2 PXYLP1 ATP4B NOXO1 HES7 SVEP1 SNX20 TRIP10 CPXM1 KNL1 NTN3 OBSL1 MAB21L3 CSPG5 CCR10 RNFT2 CTSL RAX2 MZB1 CD69 IER5L FAM124B IQCM ACKR2 FGFR4 LRRC32 TFR2 CXCR1 C3orf80 SNRPG GRIN1 C1QTNF4 CCDC122 HOXD1 KCNS3 ICAM5 TRIM9 SSTR5 SOX9 DHH FGFBP1 CBLN2 MICALL2 TNIP1 TMPRSS4 AUNIP GPR158 DMRTC2 MISP3 MAT1A KRTAP10-11 RASD1 DISP3 RTP1 MTHFD1L TMEM179 CD70 CIMAP1C TEX29 CSTA ABRACL SLC25A5 WWP2 HSF5 SLC7A10 CHP2 SRPX2 SLC25A47 SLC36A2 ZNF438 FGB ANGPT1 ASRGL1 LMCD1 WFIKKN2 NR1D1 ABCA8 PRR16 SLC9C1 IL18 C17orf78 PLXDC1 CHRNE ANGPTL1 TMEM45A PTPRO COL28A1 PCSK2 RASGRP3 ALKBH2 DSG1 NAP1L2 BTBD16 CREB5 PCSK7 ADGRF1 LENG9 ZBED4 KCNMB3 OSTM1 CNTN3 TCFL5 ATAD5 TEF SELE ABHD16B CKM KCNQ2 PCOLCE FHIP1B EVC SBNO2 IL12B CYP1B1 CYP26B1 CD3D IDI1 LINC02210-CRHR1 PAQR9 HES2 NKX6-2 CEND1 MMP8 KCNK7 MYLK3 GPHB5 S100B RFX8 BIN2 RASSF2 ANGPTL4 NDC80 PHOSPHO1 CADM4 IFI30 FAS N4BP3 PTAFR CPZ HOXB9 MYADM IFT81 IFNAR2 GPIHBP1 SOX18 CADM3 AMER3 PITX3 CIART ERFE CPT1A CCNB1 MYO3B POU2AF1 DACT2 PEG10 P3H3 ATP2B2 DCAF12L2 COMP STC2 CCR1 PRRX2 PHOX2B SMOC2 ARHGDIG AURKA FCAMR MAP2K6 PARVG SSH3 TEX48 CYGB LMX1A BMAL1 COL9A3 SCT PRDM1 SLAMF7 GCM2 NRK CLEC4E POGLUT2 MAP1LC3C COL12A1 NRXN3 FZD9 CYP1A2 PYCR1 GJA4 EMILIN1 CTBS PIEZO2 SH2D4A CHI3L2 EDIL3 IL17A GABRR3 FGFRL1 SPIN4 TOR4A LRRN2 TRAF2 FAM135B PADI4 OBSCN APCDD1L CACNA1F SYCP1 AGTR1 RPE65 PRLHR LGR5 SERPINH1 SLC38A3 BNIP5 DPH6 DNAJB8 IKBKE ALOX12B TRMT112 MARCHF3 SLC25A48 ITGA11 RHOH DCSTAMP PIR GJB6 PIK3C2G HDX KLHL35 TREM2 IL22 MLANA B3GAT2 SLC45A3 PLXNC1 TREX2 MROH2B MATN1 GINS1 NMB TMEM151B SESN2 IL31 SQLE SLC36A3 CEL TST LRRC4 GADD45G LHX6 FAM163B PPP1R3A ACSS1 NPAS2 RASGEF1A TSEN15 TMEM132E NME3 SLCO6A1 NCKAP1L GNRH1 MCEMP1 IL22RA2 ZSCAN10 MMP16 AOC3 SOX6 CD38 VEPH1 MEGF11 SH3RF3 CAPN6 CHRDL2 EBF2 CERCAM RAB20 MAP3K6 KLK8 SLC38A9 CLSPN NKG7 CSGALNACT1 LNP1 GAL3ST1 EPYC SDR16C5 SLC1A6

Column: mmc3.xlsx-ST2D-Unnamed_8
Genes (1192): ADIG CELF4 IRAK2 XYLT1 SLC17A9 JMJD6 NKAPL EPHA3 SPON2 VIPR1 BHLHE41 FCSK FBN3 FGGY SLC16A8 ACMSD SLC17A2 MYL5 CYRIA PLEKHA6 ARL14EPL TAFA1 SEC16B ZKSCAN7 ATP13A5 C5AR2 ILDR2 CSRNP3 AVIL IFT172 PI15 FLACC1 SLN TSPAN11 PADI4 AMZ1 IFT46 CNGA4 CCL2 XYLB FAH ETFRF1 SLC9A8 CLEC2L KCNQ3 MPI L1CAM PFKFB3 TUBD1 MPV17 COL21A1 BEST4 FAM43A TEAD4 HAO1 MKRN3 MS4A7 SPAG8 MEAK7 HS3ST2 CRHR2 PAQR9 NYAP2 CTTNBP2NL PADI2 ZBP1 FGFBP3 NPAS2 MAPK15 FRRS1L KCNJ5 SPATA4 PYCR1 PKD2L2 GADD45G FGF10 SIL1 SELENBP1 COL5A3 PHEX SLITRK2 SPATA20 KNG1 PDZD11 TSPAN4 RNF19B BCKDHB HOGA1 APBB3 RWDD3 KRT4 CACNG5 SEMA6D KIF26B SAAL1 BAIAP2L2 MIIP SLC12A3 SLC2A4 IRF9 SGPP2 CAP2 ZNF346 PPP1R1B STYX ZP2 EFNB3 MCEE EIF4E1B RRP8 TPPP PHOX2A FIBP SLC25A34 FNDC5 SAMD4A PODNL1 ICAM4 TMEM95 PLEKHG6 ADAMTS1 ATOSA SLC39A12 TMEM61 ANGEL1 NGB CRACR2B FIBIN EPOR IL17B ZMYM5 THBS3 AACS METTL25 AMDHD1 CEACAM16 WNT2 LRRC15 PPARGC1A SBNO2 PLEK2 PROP1 MYBPH CSRP2 LOXHD1 PTP4A3 CEL CNTNAP5 FRRS1 SEMA3E SPHKAP LYPD3 NPBWR2 CHIT1 ADM GPR157 DNAI1 SLC16A12 RIPK2 GRAMD1C HS6ST1 TSPAN15 CRLF1 PPID SOCS6 OBSL1 SRGAP1 DUSP23 LMF2 POU2F3 FAM167B LONRF3 ZSCAN21 CXCL10 TNN LGALS13 SFMBT1 KPNA2 REM2 MYO7B ASPRV1 UNC79 TRMT2B DACT1 ESPNL ANGPTL7 IL36R ABLIM2 KCNE5 AGXT2 DNAJA1 NPHP4 PORCN GPSM2 ENOSF1 PTGIR DLL3 NECAB3 NQO2 MAP1A SLC1A1 PABPC4L ALDH6A1 INHA TP53INP2 LARP1B TMEM82 DDB2 NAA11 MAGED1 RGS4 CCDC170 DNPH1 PIWIL2 DNM1 PRSS36 DNAH10 NMT2 CHST3 CCDC80 GABRG1 CRYBB1 PLAGL1 RAB17 NR3C2 RPGRIP1L PLIN2 NEURL1B SAMD13 PAK6 FLYWCH2 OTUD7A BMAL1 RFX2 NFIL3 FKBP7 BCORL1 TSPAN17 SOAT1 POFUT1 CD40 FRMPD3 TCTA CYP19A1 EXTL2 CMBL FLYWCH1 F13A1 DNAH11 KPNA7 TMEM278 NTM ARC AFF2 PALM3 NMNAT3 BCAR1 DDX21 FSTL3 FRMPD1 TMEM217 PPIP5K1 PIK3R1 RUSC2 UNC5C MUSK MEST AMN1 MMP11 MC1R FAM13C ZMAT2 HDHD3 KCNJ14 CUL7 DCXR PCSK9 KPNA4 PPP1R15B PLK3 CRABP1 FOSL1 DMRTC2 PRR16 SDR16C5 LANCL1 CYP1A1 GIN1 MYT1L PLAT HLF PCP4 IRF7 CYP27B1 MORN2 LRRN3 WNT6 VEGFA CLMP ANKRD39 GID4 TMEM220 CABP7 ALOX15B CDA MICALL2 FUOM ATP8B3 COPZ2 SLC39A1 LRRC19 HAMP GRB7 LRRC31 GFPT2 STC1 NEK3 GAS2 DDX3X FAM111A EGFL6 VWC2L EFCAB7 ACAA2 SYCP1 SLC20A1 SLC25A20 ACSBG1 SYT6 ANKRD33B ENHO MGAM NUP210 GRIK4 LRP3 BMPER MPP2 SEMA3A STYK1 RNFT2 TNFSF15 LMNB2 PPIF RNF207 TMEM38A A2ML1 KLHDC8B SLC6A9 CCDC141 B3GNT6 RASD1 SLC29A4 DYRK1B CHI3L2 LRRC32 TBR1 BTNL2 SNX32 PSME1 GARIN2 ASCL2 BCL2A1 XXYLT1 MLXIP TSPYL5 SLC25A35 SPMIP1 CCR1 HSPB9 HBEGF DBP GCM2 CEBPD ZNF784 DLX1 PAPPA2 ZBED5 ADAMTSL1 ALDH1A3 MARCKSL1 SEL1L2 TMEM145 SRXN1 LRRC4 CA12 NOP2 ATP2B2 DKC1 SCRN2 AJUBA ZNF260 WDR87 MYH14 CALR3 SMKR1 MYRIP NEUROG2 FAM114A1 FBXO25 FAM184B DUOXA1 SAFB HERC5 LRRD1 ADORA3 NR0B1 TRPT1 ALKBH7 ALS2CL CDH7 SYNPO CLEC3A WWC3 TLDC2 DNA2 IGSF10 ZNF862 ATP6V1G2 LHX9 WDR35 TMEM134 KRT80 GPCPD1 KASH5 TRPM6 CRY1 KLF9 CBLN3 TMEM17 CCDC15 CACNA1I YES1 EIF4A1 ASGR2 RCAN2 C1RL JAG1 SLC46A3 DYNC2I1 KLF13 SGTB ZSCAN23 ZPBP PSPC1 CSMD1 SYNJ2 BHMT DLK2 ASPM GLYCTK MAML3 SYT7 RAG2 NEXMIF LRRC14B B3GALT2 CYP27A1 TAFA2 PRSS56 CRYGS ATF3 SHH LBX2 GASK1A KMT5A NALCN CDKN2B SYTL4 IFNGR2 MYL3 UBXN11 GFRA1 NOP56 CA1 WDR86 KLHL29 SLC35C1 SRBD1 URB2 HDX CLEC5A OVOL3 AP5S1 NRSN1 NEFL KLHDC9 ITGB6 REC8 ASIC2 C1QTNF2 PRR36 HESX1 PRKCA EXD1 KCNIP1 ZBTB16 PHLPP2 FMC1 WWC1 MEOX2 SELENOV SEC14L5 ZPBP2 SMG5 SEMA5B PRSS57 KIF23 S100A3 SRCIN1 SLC25A48 TAS1R1 ART3 RHOJ DTX2 CARMIL3 TRIB3 KCNK7 ALDH1A2 CHGA LUZP1 CREB3L1 ARHGEF19 GAMT SH2B3 CD207 ATF5 PEX11G CCSER1 MGAM2 NKAIN1 CLOCK PER1 ADAMTS7 HDDC3 HSD11B2 ANKRD10 ACE2 LCA5L CDK15 CAPN12 PRICKLE3 GSTK1 CAPN10 KCNS3 ADAMTS15 RND2 SLC4A3 TIMM8A ZNF469 ZC3H6 NXPH1 LGALS12 POU2F2 TMCC3 ELF5 ZNF512 PEX7 DDO FBXL4 RSPO1 TMEM52B MLPH NUDT12 SCOC MADCAM1 IL1RAPL2 HYAL1 NKAIN3 RALYL ZMAT1 HR ANO3 SCD ANKRA2 BEST2 MST1R CCDC89 TIMP4 DNAAF4 IYD ALDH8A1 ALKBH6 EDNRA TPK1 KCNC1 SLC22A2 DDIT4L KLF17 NEIL2 FZD9 C1QL4 ECEL1 IL1RAP DSCAM NPPB MSANTD2 AMPD2 TKTL2 SLC1A7 DNMT3B GVQW3 TBX6 RESF1 ZRANB3 TRIM67 B4GALT7 MROH2B ENTHD1 EPB42 ABHD16B TCF15 GRXCR2 ZBTB12 RCC1 LINGO4 SOD2 NR1D1 CCDC171 UNC13C GNB3 GABRA4 OTOS SAFB2 ZSCAN30 CHP2 CES3 TMEM204 BAIAP3 DYNC2LI1 TTC8 TRUB1 KIRREL1 TCF24 CPM SLC25A25 LRRN1 SEMA3D PLA2G2E CRY2 TMEM158 IQUB AK8 ASB11 PHLDA2 DCUN1D3 TNIP2 OTOF GGCX RNF32 AP3M2 EPB41L4A AMD1 BMP5 MOS PDE2A C1QL2 CHST15 GTF2A1L ADAMTS20 CEMIP NPFFR2 GPR34 SNTN ANKRD37 FGB SSH3 BBS10 GRIN2B POU2AF3 ITPKC FN3K KLHL27 ADORA1 CHRNA3 MSRB2 DHRS4 MVK CDC42EP2 TESK1 CACNA2D3 KCNK13 HGD ZNF599 RECQL5 AKAP3 BACH2 CHRM2 UTP20 DUOXA2 GLT8D2 CDKN1A CDH12 NPY5R GKAP1 FKBP14 RCVRN IL33 ANGPT1 COL15A1 SLC5A2 AGO2 FBXL22 CIBAR2 POPDC2 OSCAR HCAR1 NME4 SLC14A1 ACKR2 TTC12 FASTKD5 HAVCR2 MINDY4 GRIFIN KDELR3 RAC3 NMRK2 FLT4 ZNF541 KRT24 CCDC28A CPS1 MROH6 CPA6 CSPG5 TEKT2 OXSM ZNF688 DDX39A FAM110C VASH2 ZNF771 TNFAIP6 NBAS KCNH5 TSSK6 ISG15 PRRX2 CRYBA1 SV2C VASN LRSAM1 SLC10A4 AGTR2 IL1A SLC16A9 FOXC2 MAPK4 MICAL2 GPR32 WBP1 LRP2BP SYNE4 MTFR1 HSPA1A ARHGAP24 SORCS3 CTPS1 RERG TEF DRC9 DKKL1 ABCC8 RBP7 ZNF598 TNFSF18 ADAMTS16 ELFN1 ACOT11 XPNPEP2 LIN7A RAB42 ZNF510 KCP LMOD1 TFR2 ASB5 ACAD10 OSGIN1 ARID3C CENPK ANKRD53 TMEM175 SLC45A2 RDH10 IL34 MYMK CDH10 GMPPA STIP1 HAUS1 COL26A1 TMEM52 DBX2 HYKK C1QTNF6 SMCO3 SEPTIN14 CA5A CCT6A BICC1 SNAPIN ADD1 DNAJB1 UTP4 ATP11C SLC35B2 ETV6 TMPRSS13 PHYKPL IFT38 NEIL1 SLC16A11 APOBEC1 MAP2K6 TCEAL1 FNDC4 CCDC78 SCN1A HBQ1 CBLN2 MLNR ZNF438 NUDT16 COLEC12 MTHFD1L NLRX1 CAPRIN2 CAGE1 NIT2 TRIM55 TMEM42 FAM171B DHH STEAP4 SLC30A2 VWA3B PNPLA3 ADGRB2 ANGPTL1 PATL1 MCF2 LRRC3B STK3 PABPC1L DUSP19 SERPINF2 RETN CASTOR1 TMEM178A SLC4A5 CD274 SCAND3 SLCO4A1 POLL SPIN4 ZNF536 TENT5B CACNA1F TREX2 LIN28A THNSL2 RBFOX3 IL1R2 NOX5 RBP4 ABCD2 ASGR1 TENT4A PGGHG RASL10A ELAC1 SAT2 PSPH SOCS1 LPAR4 OVCH1 SIRT3 ACOT13 PSAT1 AEN CIMAP1C CSTF3 THOC5 ANKRD66 MPND PLA2G2D SV2B GRID2IP LHX6 LYPD4 GNL3 ACKR1 SH3PXD2B CARF CPEB2 AP3B2 TRIP10 PANK1 A4GALT PRRT4 NPC1L1 DLG5 FAM161A GRIA1 MYO1A IRS2 SIGLEC15 TMEM59L NCCRP1 JSRP1 SHF SLC2A4RG TEX9 SMPD3 SERPINB2 FAM163B IL27RA PTPRD CERCAM FAM124B GSG1 AHCYL2 TNXB NXPH2 PPRC1 EEF1E1 ABAT ANGPTL2 ZCWPW1 RALGPS1 CCT6B SELP SLITRK6 AKAP4 S1PR2 CACNB4 TMEM265 SLC8A2 SMIM1 TRPC5 PDE9A MYO7A GDF2 PLAG1 CRP MORC1 PTX4 CAPN14 CDX4 FAIM2 TUBGCP5 STK32B GNMT IL1R1 GJB7 TBL2 CLYBL PLCD4 ARRDC4 SOD3 GRHL3 PBLD WDR19 PLEKHA8 GRIN2A PROB1 CYP7A1 ALDH5A1 ADAMTS5 UNC5CL GALNTL6 CLRN1 NREP ADAMTS4 NUFIP2 THTPA ASPA NRXN3 VCAM1 CYP8B1 GALR1 CA2 SLC38A3 SLC5A3 STOML1 ADAMTS17 CCL21 DRC1 LIPG VRK3 HIF3A RIBC1 SCN8A TMEM240 TRIM25 ALKBH2 ACVR1C IQCB1 KCTD3 MS4A10 PROCR HDAC9 MSX2 SFXN5 PDLIM5 CRYGN ELOVL5 TXNRD2 CCIN NFKB2 PGM5 KCNJ3 SERPINE1 MAG ENPP2 ZBED8L NEXN TCTN1 HSD17B8 IQANK1 AK5 PMFBP1 VILL FRS3 AOC2 CACNG6 MEX3A KRTDAP KLHL35 CYB5D2 WNT8B AQP9 ETF1 PENK ABCB6 TMEM252 LRTM1 APOM MACROH2A2 GAN PKN3 GASK1B WEE2 GABRA1 SNAI3 ELAPOR2 CCL11 TMEM86A MECOM KIRREL3 CFAP43 ZNF397 GALR2 GJA1 SLC2A10 RPF2 RIPOR3 CKAP2 CAMKV PTGER1 NICN1 PDE8A FMO3 HSPH1 ESR1 DUSP9 OSMR EFEMP1 SLC25A47 RNF187 RGN BTG3 BAZ1A SLC25A1 CHRNA5 MLKL RPS6KA2 PYROXD2 LRRC17 TARM1 RAB20 SLC16A13 FOXP2 NAF1 GSTZ1 ADAMTS8 DNAJC28 SPIDR TRIM56 AIPL1 HIPK4 DND1 OTOGL TTLL6 REPIN1 PLPP4 RND1 GABRG2 KLF15 ENDOU TSPOAP1 PIK3IP1 NADSYN1 FA2H GPR62 GCAT AMIGO2 CXCL12 PACC1 CNGA1 GHDC PRDM8 PPP2R2C DPF3 SESN2 PKDCC TMEM97 NTN3 RTL4 LRRIQ4 ELMO3 BDKRB1 ARFGEF3 RHBDD3 SMOC2 FITM1 ADORA2A SCUBE3 HEPACAM SPTLC3 PER2 CCND2 DRC7 ADRA2A MFAP2 DHCR7 SYTL1 STX3 NAB2 ZNF770 RGS8 ANPEP PIMREG HGFAC SLC7A11 RELB HCN3 NHLH1 CCDC71 CAPN11 MSL1 OVOL1 CATSPER2 DRC3 ST8SIA5 SMPX FHOD3 ANGPTL3 CASQ1 EPHA6 PDK4 SFPQ ARMCX2 MMP9 HEMK1 SERTM1 NGF FSCN2 PLA2G6 GALP PRSS27 LRRC74B MAT2A F2RL3 MAGEL2 HEPACAM2 PIGV KRT26 ACTC1 FSBP DNAH6 QPRT S1PR3 RWDD2A CPLANE2 GADD45B RPS6KA5 RASGRF2 NME3 IRGQ TPCN1
